Paper: PMC5793713
Gene lists read by software from the paper's tables and supplementary files (Rummagene). Names were converted to human gene symbols, whatever the organism studied; row order is not kept.

Column: peerj-06-4314-s004.xlsx-Sheet1-Unnamed_3
Caption: al., 2017; Wu et al., 2013; Zhou et al., 2013; Kim et al., 2011 (**Table S4**)  Top XPEB results in CebuResults for XPEB performed on the Cebu cohort using GLGC as a base population  Click here for additional data file
Genes (11): CETP, ZPR1, PLCG1, ZHX3, TOP1, HERPUD1, GCKR, LIPC, BUD13, APOA5, BCHE

Column: peerj-06-4314-s003.xlsx-Sheet1-Unnamed_3
Caption: associated loci (FDR < 0.05) using XPEB for the CHOL, HDL, and LDL phenotypes (**Table S3**)  Top XPEB results in YorubaResults for XPEB performed on the Yoruba cohort using GLGC as a base population  Click here for additional data file
Genes (5): PCSK9, SMARCA4, LDLR, LPA, CETP

Column: peerj-06-4314-s001.xlsx-Wu_vs_Andaleon-Supplemental_Table_1_Comparison_of_individual_SNP_results_for_the_Cebu_Longitudinal_Health_and_Nutrition_Survey_for_Wu_et_al_2013_and_our_study
Caption: (Wu et al., 2013) and our GWAS and obtained largely the same significant results (**Table S1**)  Top SNP-level GWAS results comparisonComparison of individual SNP results for the Cebu Longitudinal Health and Nutrition Survey in Wu et al. (2013) and our study  Click here for additional data file
Genes (12): LIPC, MLXIPL, APOE, TOM1, CETP, TIMD4, APOB, LPL, ANGPTL3, LIPG, GCKR, APOA5
